Paper: PMC10544547
Gene lists read by software from the paper's tables and supplementary files (Rummagene). Names were converted to human gene symbols, whatever the organism studied; row order is not kept.

Column: 12964_2023_Article_1240.nxml--STAT_component
Caption: antagonistic or synergistic outcomes, providing the cellular basis and the type of cytokines entangled [**1**]  Inducers of STAT family componentsSTAT1STAT2STAT3STAT4STAT5A and STAT5BSTAT6
Genes (5): STAT1 STAT2 STAT3 STAT4 STAT6
